Paper: PMC12683877
Gene lists read by software from the paper's tables and supplementary files (Rummagene). Names were converted to human gene symbols, whatever the organism studied; row order is not kept.

Column: 13059_2025_3868_MOESM2_ESM.xlsx-Table_1_Immune_response_genes-Unnamed_1
Genes (14): TLR9, TLR2, HLA-DMA, SLC26A3, TLR10, TLR8, TLR5, TLR1, KLRC3, KLRC2, TLR4, TLR6, TLR3, TLR7
